Paper: PMC11534095
Source: Rummagene, which extracts columns of genes from supplementary tables. Genes are given as human symbols even where the study used another organism, and not in the table's order.

Column: keae420.nxml-Table_2-Unnamed_0
Genes (9): ABCC5, ABCG2, AOX1, MOCOS, SLC17A1, SLC17A3, SLC22A6, SLC22A8, SLC2A9

Column: keae420.nxml-Table_2-Unnamed_4
Genes (12): ABCC4, ABCC5, ABCG2, AOX1, MOCOS, SLC17A1, SLC17A3, SLC22A11, SLC22A6, SLC22A8, SLC2A9, XDH

Column: keae420_supplementary_data.docx-2-gene
Genes (13): ABCC4, ABCC5, ABCG2, AOX1, MOCOS, SLC17A1, SLC17A3, SLC22A11, SLC22A12, SLC22A6, SLC22A8, SLC2A9, XDH
